Paper: PMC12775678
Source: Rummagene, which extracts columns of genes from supplementary tables. Genes are given as human symbols even where the study used another organism, and not in the table's order.

Column: SCI-2026-5541440.nxml-Table_1-Target_gene
Genes (8): CXCL3, GAPDH, BIRC3, CYP24A1, TNFAIP3, CXCL5, CCL20, SERPINE1
